Paper: PMC9241446 (part 35 of 50)
Source: Rummagene, which extracts columns of genes from supplementary tables. Genes are given as human symbols even where the study used another organism, and not in the table's order.

Column: DataSheet_1.xlsx-Supplementary_file_1-Unnamed_142
Caption: R-packages limma (28) and clusterProfiler (29) respectively. The gene set libraries for GSEA ( **Supplementary File 1**)  Gene set library for GSEA  Click here for additional data file
Genes (256): DCN, BIRC5, LLGL2, KASH5, OLFM4, PLA2G2A, TMEM120A, MRPL34, TNFRSF4, PIK3CA, MEF2C, TNNI3, MRPL51, CAMKK2, RNF126, ACADVL, SPTAN1, OR2M3, MACROH2A1, NECTIN1, CDKN1A, RASGRP1, BCAT1, EIF3F, ADAM10, HSP90B1, ING5, PIK3CD, NFKB2, PIM1, STOX1, CDC42, TCF7L2, TRAF7, STK24, HAUS1, ELP6, BYSL, PRIM2, ZKSCAN4, TUBGCP2, SLMAP, SHC3, MME, JAK3, TRAF6, HNRNPA0, MAP3K14, ATP8A1, GCNT2, MAP2K3, ATP2B2, FADS1, FGF2, PLCB3, RBX1, SRSF9, NLE1, ATP6V1G3, PSMB8, PGD, GNB5, HIPK2, BMI1, CISH, TBC1D3D, RGS1, ASAP1, DENND5A, PGK1, FGD4, DOCK4, DYNLL2, TNFRSF10A, YEATS2, TSFM, LPL, ETNK2, MRPS5, BTAF1, CCL5, SUFU, DERL2, FBLN7, COL6A2, UFD1, IRGM, CACNG8, NEK1, IGFBP4, ZBTB16, PTGER4, RPS6, ICOSLG, TMED7-TICAM2, MED14, UVRAG, SFT2D3, PPP6R1, ADD3, ALK, TP53, MAP3K6, RABL2A, MAFF, YRDC, MIA3, MAPK9, CAMK2A, RCAN1, NPHP3, PRPF6, PDE7B, MTG1, ACTG1, OPHN1, PCSK5, RAC1, MAPK1, PSMA8, AHSG, GNB1, ELOC, PIWIL2, PSMB7, ADCYAP1, EN1, ITGA3, PKN2, BLVRA, COX7A1, LMTK2, OTUD3, SCNN1G, BGLAP, RAC2, F9, CYB5A, KDM1B, MC5R, TYRO3, MINK1, CCL2, IGFLR1, CUL5, CAB39, SLC25A4, ADTRP, HDAC9, NOP53, CD8A, SNX18, FGF16, PAK3, NTM, POLL, SEMA3B, EIF4G1, BMF, HEMK2, TNF, GHRL, YBX2, ECM2, SBNO2, GSTO2, STAT1, ERN1, PTPN2, SGSM2, PDE8A, ZNF205, IGL, OSM, F2R, OR52D1, TDRP, ZNF586, ZNF423, ATP6V0D2, TRIM71, ATP2B1, CIB1, PSMA6, NFKB1, NDRG1, CNPY2, IRAK1, UBC, TAF2, PELI2, RELA, DHRS2, PPP2R2B, CALCB, SPRED1, HOXD13, ELOA2, TAF10, NCOR2, MYLIP, CARD18, NF2, BCL2L1, RPS15A, NDUFA2, MED30, CUX1, ADAMTS7, FGFR1, IL2RA, CLDN20, GRM7, MIEF1, NDUFA11, WTIP, EEF1B2, GSTP1, CLEC5A, GRM5, DYRK1A, RAB11B, SAMM50, CHTOP, TLK2, SLC2A3, BLVRB, TOR4A, TRIB3, VAPA, UBE2V1, CCL15, PTEN, RSPO1, PLA2R1, PDGFRA, CACNG4, NFE2L2, ASIC1, AREL1, PDCD4, CXCR6, PRKAG1, GPR87, RASGRP2, ERBIN, SLFN14, S100A7, FGFR3, BCAS3, CSF1, WDR12, POLR2E, OSBPL8, MAVS, DAPK3

Column: DataSheet_1.xlsx-Supplementary_file_1-Unnamed_143
Caption: R-packages limma (28) and clusterProfiler (29) respectively. The gene set libraries for GSEA ( **Supplementary File 1**)  Gene set library for GSEA  Click here for additional data file
Genes (257): F2, NFRKB, OLA1, IRGM, NOS3, PLPPR4, PIAS4, WNT11, USP7, RAB29, ATP2B1, ROS1, SGSM1, OGG1, CAMK2B, GNB3, KNDC1, TACSTD2, PSMA7, HEY2, ZFYVE27, NPY, LTBR, G3BP2, PPP2R2A, LDLRAP1, CNOT12, TANK, FGD1, CCDC184, CRIP1, PTEN, NR4A2, RSPO2, BMPR2, CXCR5, SRC, ATP6V0E2, INHBA, UBA52, OXSR1, NR1H3, TAGLN3, FCMR, ATP6V1D, BIRC5, TRIM21, UBE2H, BCAT1, LIG1, TXNDC5, TERT, RELB, CUL3, ARL8A, FGFR2, ERP29, TAP2, CYP4A22, RAMP1, SMAD4, IL1RAP, ARIH2, MAFB, SGSM2, PDCL, ITGAV, LEPR, GAP43, NFKB2, POU2AF1, WEE1, TIPE3, OTUD5, FLOT1, PLXNB2, PDCD6IP, MYD88, PIM2, THRB, ABCC4, STK25, GLI2, HRAS, ADAM17, PATL2, MAPK1, DERL3, CUL2, DVL2, HGF, IL7R, RAC2, G3BP1, BOP1, RPS7, KAT6A, CHRNB1, IL2RB, RAB23, VIL1, CSNK1G1, IGF1R, UBE2W, PODN, BIRC3, BTNL9, PTPN11, GCLC, RPSA, SOS2, SLK, SH3D19, RABL2B, PSKH2, SLC9A5, SEMA6A, MAPK3, S100A9, ATP6V0D2, NCBP2, TIAM1, DRC1, NEK4, PRIM1, NOTCH2, PRPF8, SNRPA, BGLAP, OR9Q2, CAND2, MYL6B, RPS27A, RSF1, FEN1, PRKG1, SEMA3C, NDUFA1, CD226, PLAU, CAMK2N1, MID1, YBX2, MOCOS, TUBB4B, COX7A1, SNRPC, ATP12A, F2R, MYPN, AP2A1, SAA1, HEYL, UBE2D1, HEATR3, FOS, MAP2K2, PAX2, PRKAG1, SLC17A3, ING4, DYRK2, YWHAZ, CTNNB1, NR1H4, FSTL3, H2AC15, TRAF5, ZBTB46, BID, SFT2D2, PARVG, FOXS1, LPCAT4, MFF, IDH2, SIPA1L1, NDUFA5, JAK2, KTN1, ACIN1, TXNL4A, BCL2L1, MET, OR1K1, GPR68, CCL14, L3MBTL2, PCDHGC3, ZNF689, MAPK8, FBXW11, ITGA2, XCL1, ZNRF3, PSMA5, RAB37, KIF5C, PSMB8, EIF5B, ERO1B, LDOC1, ARRB2, FBN2, GRAMD4, IGL, TCF7L1, TJP3, P2RX7, CYP24A1, TUBGCP3, PHB1, NPHP4, GHRH, POLR2F, CARD14, PRKAG2, INHBB, RFXANK, KRAS, NDEL1, MTOR, ADRA2C, HYAL3, CACNG1, IKBKG, FOXO1, CPLANE2, ZNF223, FBXW7, SEC22B, MPP2, DDX10, PSMB7, KIF2C, NDUFS8, NXT1, IKBKB, MRPL52, PLCB1, TBC1D7, PIK3AP1, PTH, MATN1, HSPD1, GLRA1, AK4, ISG20, KCNE2, SHC4, SSBP1, HTRA1, ZNF461, PPP2CA, ATP5MC1, CSF3R, MRPL34

Column: DataSheet_1.xlsx-Supplementary_file_1-Unnamed_144
Caption: R-packages limma (28) and clusterProfiler (29) respectively. The gene set libraries for GSEA ( **Supplementary File 1**)  Gene set library for GSEA  Click here for additional data file
Genes (229): FAM107A, TMEM100, F2R, GUCY1B1, PRKN, ITGA9, KSR2, ASPN, ELOA, TYRP1, COXFA4, PLA2G10, H2AX, ING2, WWP1, GNB4, CUL1, LARS2, DOCK9, CCL19, PSMB5, ABL1, COX7A2, FBXW4, SH3PXD2A, CALCRL, TRIB3, GLI1, NEK6, ING5, SMG1, NDUFS7, SLC26A2, MAP2K1, AUTS2, HDAC7, SLC2A6, SOS1, HNRNPAB, KIF5B, MT3, FGF2, IL17D, TACC3, FSTL1, SPDYE1, NKRF, XIAP, TIGIT, THBS1, PKD2, PF4, XAB2, H2AZ2, VAPA, FBXW11, POU4F2, KRAS, MAPK8, HAUS3, EPO, NSFL1C, JADE1, PRICKLE3, ADAM8, TNF, BCL2L14, IPCEF1, IGFBP2, ALS2, FXN, CLEC6A, PRKAG3, HCCS, S100A7, TENT2, SPSB1, THAP1, KLRD1, SEH1L, TOMM20, SETD2, DYNLL2, CYC1, SPIN1, FGFR2, TBC1D3L, MNT, TNFRSF4, BID, OR9Q1, COX6B1, RPL36A, VCL, SOD2, PLCB4, RCAN1, NTRK2, APC2, OXA1L, PIM2, FOS, ERO1A, HMGN5, BCAP29, RIOK1, SHC1, S100A8, PIAS1, PGF, F2RL1, DVL3, CRB3, USP3, IL7R, PRKAG1, INSL6, HNRNPA2B1, NKAP, SDCBP, XCL1, RICTOR, TLE5, PDCL, ZKSCAN3, CALHM2, PPIA, ALDH3A2, CCL4, RPS6KA3, DKC1, FBXW9, PHLPP1, PIM3, MOS, ITPR2, CXCL17, ZCCHC8, DAB2IP, GNB2, SPCS1, FBN1, ZNF318, EVI5L, USP49, TOGARAM1, RALBP1, IP6K2, STK26, CDKN1A, DDAH2, MXD1, HEY1, LSM7, SGSM1, NUDT1, MBD2, TBC1D3E, PDPK1, DERL1, VTN, UTP4, NXT2, HCK, NFKB1, SLC2A1, SHROOM2, FBLN1, RGCC, ADIPOQ, GTF2H2, DHRS2, ACTR3, RAB11A, USP19, CDK5R1, PDGFRA, FOXO3, CPB1, MAPK1, PSMA8, FBXO8, ELOVL3, H2BW2, SFT2D1, ARHGAP4, FGD5, MRPL32, PATL1, NRIP1, EIF2AK2, PLEKHJ1, CNR1, TXN2, PSMA4, ROR2, CCDC28A, NRAS, NCKAP1, CD40LG, PIK3CD, ADAM10, SRSF3, PPP2CA, MAP2K3, RAMP2, ZNF222, CCL13, PTGS2, SHH, NHERF1, SLC9A6, EIF4G3, CHRNG, OR2M2, TSC2, GLRA2, IKBKG, CACNG1, PSMB8, BMP2K, ROBO1, AFF1, MRPL42, RAMP1, DYNC1H1, CAMK2D, BIRC2, SRSF10

Column: DataSheet_1.xlsx-Supplementary_file_1-Unnamed_145
Caption: R-packages limma (28) and clusterProfiler (29) respectively. The gene set libraries for GSEA ( **Supplementary File 1**)  Gene set library for GSEA  Click here for additional data file
Genes (242): RFC4, CD163, TRAF2, POLR2D, ADAM17, SETD7, RIPK2, PPP6R3, MAP3K19, PRPF4, PKMYT1, ILDR1, TRAF4, FOXO4, FST, ILF2, ZCRB1, JAK2, FBXW8, OR4Q3, CREB5, FBXW7, HTRA2, PLA2G1B, MAPK1, ANO8, PDS5B, BMP10, PSMA6, SRP54, WAS, MECOM, EGFR, PKP1, DDRGK1, IKBKE, MAPK7, ADRA2A, PELI2, PSPN, FLCN, PTMA, FUT8, MAP2K1, GSTO1, MED25, ARL8A, UQCRH, NECTIN3, CTNNB1, DSC1, GNB1, MATN4, PSEN1, CLSTN3, RYK, INSIG1, NUDT19, DDB1, DBR1, CD300C, PSMB5, ITGB1, BCL2, RPTOR, TXN, SLURP1, FASLG, F2R, DAB2IP, NCBP1, SEC23IP, SRSF11, CDKL5, ATAT1, ASH2L, NPTN, ABL1, HSD17B11, SNCAIP, CNN3, NOS3, NEK4, FGFR2, PRSS21, CPN2, SOD1, FGD2, ANO9, PLG, HERPUD1, ADCYAP1, ING2, AP2B1, AXL, PIM1, BCL2L11, RPS15A, CALHM3, MAL, CACNG2, PIK3AP1, RAB22A, TBC1D17, USP47, TRIM21, MED27, OCRL, F5, CLIP3, SERPINC1, C5AR1, S100A9, PMAIP1, CCND3, IFNW1, DGKQ, CDKN1B, FAM162A, SGSM3, GLIPR2, BRD7, THRA, CYP4F11, F2RL2, ATXN10, ATP5IF1, RBX1, SH2D2A, UNG, RANBP3L, RIOK3, ROS1, TSR1, PXN, PIK3CD, PDCD4, ADAM12, SRSF4, NR1H2, VDAC3, PSMB6, MAVS, PLAU, COP1, WWC1, PHLPP2, SPATA2L, NFKBIB, MYD88, TUBB4A, ENG, L3MBTL1, SLC9A7, GNB5, SPDYE3, OPRM1, RNF123, CCDC88A, SLC17A6, TRAF6, NDUFA3, COL11A1, NDUFS6, P2RX6, KDM1B, SLC2A3, CDKN2A, MRPL43, SAT1, BIRC3, ABLIM1, MXD3, ARHGAP5, SMG9, TAPBP, GCFC2, STAT3, MGARP, MKKS, FADS1, GPNMB, F7, NRP1, PRICKLE4, AKAP13, RELB, UBR5, TENT2, NPY, TAF1, CCL3, ITPR3, RPP21, PITPNM1, TBL1XR1, ADRA2B, DOLK, TXNIP, POLR2G, CDKN1C, HIP1, FDFT1, EIF3G, MMP9, RAD21L1, JADE1, GTF2H3, NOTCH1, ITGB2, FOXP3, CAV3, GPER1, PYCARD, PSMB7, BEST2, MAPK3, STK32B, MOG, RAB14, CAMK1G, ALDH3A1, HCAR1, BIRC6, SRGAP2, LDLR, PPP1R12A, CBL, CLDN23, TBC1D20, PPP2CB, SEMA3F, HEY2, CHRM1, GREM1, EPO, PPP2R2D, PTGS2, DFFB, CYC1, TAP1, PLXNB1

Column: DataSheet_1.xlsx-Supplementary_file_1-Unnamed_146
Caption: R-packages limma (28) and clusterProfiler (29) respectively. The gene set libraries for GSEA ( **Supplementary File 1**)  Gene set library for GSEA  Click here for additional data file
Genes (245): AVP, SBDS, MPV17, LTBP4, IP6K1, ZNF200, GNB4, CXXC4, EEF2, LOX, DUX4, LOXL3, HCAR2, GFM2, FGD3, OPHN1, ADRA2A, NECTIN2, NCK1, TIRAP, OR4Q2, RGS7, NOTCH1, JAK1, ELOVL4, SMAD3, ITGA8, MAPKAPK5, BCL2L1, VPS4A, ADAM8, GCFC2, MAL, ULBP1, PROCR, BTN1A1, FOXN3, SRC, IL13RA1, COX6B2, AGER, PHF1, MLXIPL, ELOA, XIAP, RIOK2, RAB11A, CHAF1A, INIP, PSMA5, FOXM1, PBRM1, CDH13, PTMS, IRF1, BIRC7, VWF, POLDIP3, RPGRIP1L, FGF8, TTC8, NLGN1, RARG, ABLIM2, ENPP2, GTF2H4, HEY1, TLE1, CTTN, PRSS21, MAPK3, DOCK5, SLC2A3, CAMK2G, MRPS9, SNX17, MERTK, PSMA2, NFKBIA, PDCD4, MBD3, CTCFL, CCDC90B, ETAA1, ING3, ZNF202, DDIT3, FGFR1, MAP2K1, LFNG, TBC1D3K, BAIAP2, DYRK3, ALAS1, PELI1, NDUFA2, FOXJ2, PIM3, ZNF674, FDXR, ERO1A, CEBPB, GPS1, EIF3D, VBP1, PPP1R12B, CSNK1G3, DNM1L, ZNF584, BAG1, IGFBP1, FABP3, CXCR2, PTPN6, PIK3R3, NHERF1, HAUS2, MAP3K20, MRPL41, RPLP0, CRB3, TRAF5, PSMA6, OR2S2, CCL4L1, P2RX5, TTN, NFKB1, RPSA, ACAA2, PSRC1, STK24, H2BW2, SUFU, PRKAG1, NOP53, ACTG1, IL1RAPL2, BRPF1, TFAP2A, UBL5, CCL2, UBXN11, SUMO1, PER2, SLC9A8, ZFP36, TSC1, NLRP12, PSMB3, PSEN1, VDAC2, PPP2R2C, DNMT1, LRRK2, PSMA7, RB1CC1, LTBR, ELMO1, TBC1D3L, SLC2A1, POLR2H, FYN, PPIL2, RPL35A, PTK2B, M1AP, SNRNP27, POLK, RPS27A, AKAP13, MTFP1, PAK2, ETS2, HSD17B10, UBC, MATN3, CACNG3, BMF, AKTIP, USP10, CHMP3, ITGB1, RIC1, SHC2, TPSD1, KSR1, CRBN, LBP, TANK, UTY, DENND2A, SMPDL3B, SCARA5, CHRM1, ACVR1B, SRSF6, EIF2AK4, IRAK1, FGR, PRPF3, PIK3CD, NDUFS4, ARCN1, NLRP9, SPDYE2, IKBKB, PSMB6, GLI2, BCL2L10, PIAS2, RAB3GAP2, BCAT1, TGM2, MYO6, ACTR2, BIRC5, CCNB2, GLI3, THOC1, F2RL1, CXCL10, NEK7, UBR3, GEMIN2, S100A8, IAPP, CHADL, ETNK1, HRAS, CARD19, NONO, RAB8A, ANO7, ROBO3, CHRM2, GNB3, IL22, PPP2CB, LRRC19, CDKN1A, PLAT, ATL1, KMT2D, UROD

Column: DataSheet_1.xlsx-Supplementary_file_1-Unnamed_147
Caption: R-packages limma (28) and clusterProfiler (29) respectively. The gene set libraries for GSEA ( **Supplementary File 1**)  Gene set library for GSEA  Click here for additional data file
Genes (235): ITGB2, PGAM5, ROS1, NCK2, COX5B, AXIN2, ANKZF1, PIK3CD, MAPK1, PPP1R9B, PACS2, GCH1, KIF3C, OR1Q1, NOM1, VCPIP1, LIG4, IRS4, FGD6, NTF3, STK11, RNF126, CTNNB1, GHRL, RGS8, NR4A1, UBE2V1, SCUBE1, NLRC4, FGF1, NFKBIA, CCDC22, BRK1, DSC1, RPTOR, ZNF221, RPLP0, FABP3, NDUFS3, SBK2, SLC17A7, RAC1, PSMB4, RPP25, PSMA6, ZNF683, SEC23IP, RGS4, NFIA, ERG, BIRC2, HPSE, FADD, ZAP70, PAK2, UBE2C, RNF128, P2RX4, MAPKAPK2, PLEK, ARTN, SGCG, TBC1D3H, DRD4, CACTIN, LLGL1, IP6K3, IRS1, CHMP4C, AKR1B1, RAB3GAP1, PRKN, ENPP1, USP5, MAP3K2, ZNF552, API5, IL18RAP, ATP7A, POLK, PIGR, IFT22, PTEN, SNRPF, PSMB8, SLC25A6, CXCL12, FURIN, STAP1, CDH13, MAVS, DYNC1H1, PRICKLE1, TENT4B, BUB1B, IQCB1, MYD88, SRC, MED21, IKBKB, SOD2, IGFBP3, STK32C, CCND2, ANO8, CSF3, BMP10, NUP42, F7, ADAM29, AK2, RUVBL1, CTNNBIP1, WWP2, M1AP, CSNK1G2, ING4, BTNL2, RELB, CAMK2D, OR11H7, PARVA, CTTN, CAV2, AK4, ULBP3, RAF1, MAPK3, SPPL3, ISG20, NTRK1, GNB2, SUPT16H, RPL13A, MED10, NFKB1, DNM1L, BUD31, PIK3R2, NHERF1, SCNN1D, VASH1, HMHB1, RAB13, SMO, ETS1, VDAC2, VTA1, TFE3, MINDY1, DUSP19, HADH, NPPA, CD59, DDIT4, FBN2, ITGA5, HYAL2, TMEM250, FES, ITGB8, RPL36A, TMSB4X, PAK1, PIK3CB, IFNB1, IL1RAPL2, LHX1, IL1RAPL1, BDNF, ABL1, ITGA7, PFKFB3, FGF10, TBX5, PNPLA3, UBE2D1, NLRP3, ZP3, PRKAG2, MED24, NCF4, CD302, ROBO1, ELOVL7, WNT3A, CACNG2, PSMA4, FAS, F5, PSMA7, BLVRB, FMN2, VRK1, RORA, PLIN5, POLL, SORL1, GSTO2, CCNB2, RPLP2, BMP2, RPAIN, NDUFA1, MINK1, PYHIN1, IGFBP7, PDE5A, UBB, PTK2B, PF4, PSMA2, LMAN1, PDGFRA, MYO1C, CCL1, NCBP2, CHMP2A, ELOB, FOXO1, SLC38A9, SRRT, PKP1, COPS5, MYBBP1A, EP300, BPHL, MARK3, SKI, FGF7, CAMK2G, RNF139, HSP90AB1, IGF2R, STK25

Column: DataSheet_1.xlsx-Supplementary_file_1-Unnamed_148
Caption: R-packages limma (28) and clusterProfiler (29) respectively. The gene set libraries for GSEA ( **Supplementary File 1**)  Gene set library for GSEA  Click here for additional data file
Genes (236): MPHOSPH6, CREB1, SRSF5, INSM1, PTBP1, CAMK2A, RASGRP1, FBXW9, PTS, DYRK1B, RGS10, ITGB1, TRIM27, CTF1, CORO1A, HDAC3, RPS15A, MGRN1, F2RL3, UBE2A, PRICKLE2, CCND3, RPS6KA6, PRKAG3, APAF1, GLIPR1, ODAM, CCNB1, TNXB, FGF2, PLCB4, SNX15, ANGPT4, CBX3, ZNF681, RPS6KB1, RILPL2, AXIN1, ISY1, DPT, S100A7, PRAME, TRAF5, ADAM28, SLC17A8, ROCK1, XCL1, EIF2AK3, TOMM20, RPS27A, TRIM65, BIRC6, SUDS3, EIF5B, REG1A, PDS5B, ANO5, SDF4, SMAD2, PHLPP1, ZNF583, RPGRIP1L, CXCR1, ZNF219, SNN, NLRP9, VASH2, LRRK2, SEM1, ALDH3A2, RPL23A, FAS, NTF3, OR2AK2, LAMP3, RASA1, VHL, ZBTB16, ELOC, WT1, BIRC5, TRIB1, ROBO2, FGFR1, CLEC4G, ADAM10, HEATR1, THEMIS, GPR83, SGCD, COPS8, GAK, IKBKB, GTF2H5, POLR2I, PIK3CA, CARD16, PDE4B, F8, RAB11B, ADAM29, WASL, PSMA3, ABLIM3, UBE2U, RPLP1, POU2AF1, ADORA2B, EIF3E, SUFU, BAK1, P2RX3, NDUFS2, SEMA3A, ADAM17, FBXO17, FGD4, PSMA4, MRPS21, TIMM9, PSMB1, CSF2RA, ALS2, S100A9, SPTAN1, PDCD7, PAX8, SEC61A2, BCKDHA, CLCA2, MUC20, IL7, FGD2, GSTO1, PLCB2, GPX3, HEY2, PSMB5, HAUS8, RPS3, UFD1, ITGA6, ADRA1B, RBPMS, LDB1, UBR2, PSMA5, MYLK2, AOC1, CEBPG, STAT3, CLDN22, MAPKAPK3, KIF3B, VDAC3, CHMP4B, BAG6, NR3C2, DUSP26, GLIPR2, NR1H4, RASGRF2, CCND1, CSF1, LCK, HELB, DNPH1, SLC9A9, LLGL2, FN3K, EIF2AK2, TIRAP, HSP90AA1, GFPT1, GNB1, M6PR, PPARD, TMED2, SLC17A7, NTF4, SGPP2, MED23, STK26, ARL3, RPS8, PSMB3, ZDHHC22, COLEC12, VDAC1, TRAF6, XPO4, COL4A3, PRSS21, TPP1, CSF2, SPPL3, IGFBP6, IFNB1, LY75, CCL19, CACNG3, IL20, VAC14, ING5, NPPB, PTPN6, FGF13, CACNG4, HRAS, YY1, UBC, VAPB, DCXR, ITPR1, OR10W1, BCL9L, TRIM38, BCL2L1, FGFR4, IRS2, VRK2, SRSF3, NUDT1, XCL2, WTIP, KGD4, G3BP1, PSMA7, AIFM2, RAB1A, NFKB2, VIL1, IKBKE, SNX17, PHB1, CAV1

Column: DataSheet_1.xlsx-Supplementary_file_1-Unnamed_149
Caption: R-packages limma (28) and clusterProfiler (29) respectively. The gene set libraries for GSEA ( **Supplementary File 1**)  Gene set library for GSEA  Click here for additional data file
Genes (242): TRIM32, FGF1, PERP, API5, EIF4G1, SPRY2, PALM3, CCL19, SLC17A8, FABP6, SULF1, TSPAN31, GBA1, FBH1, FASLG, COX15, CXCR4, TGM1, ZDHHC23, ATP5IF1, LRRK2, MAP3K11, PRRX2, PSMA1, DBF4B, SGSM3, TBC1D30, TNXB, DLG1, EIF3B, WIZ, HEY2, IL6, TOMM40, FGFR1, BIRC5, CAV3, NTF4, HEY1, CSF2, CHI3L1, UNG, NMUR2, AKR1C1, WNT7A, VTA1, NR6A1, VDAC2, NOL8, DAPP1, NLRP7, WDR5, IL6R, ZMAT5, GPRIN1, PAK1, LCN2, MMUT, MAPK1, IL21, JCAD, PHEX, RIPK2, GRIA4, LMAN2, PLAGL2, HTRA1, CLCA1, ZNRF3, TRAF5, RPLP1, NPB, CDC37L1, MICU1, ZNF341, SRSF4, MERTK, UBR1, PATL2, NRSN1, GNB1, NRAS, DDB2, CDC42EP5, NIBAN2, NCF1, RPS9, GPX3, HYLS1, IFIH1, CACNG5, POU5F1, MAPK7, PPIH, REST, FAM3C, GUF1, LTC4S, AGO2, PSMB4, PPARG, MVK, PNMA2, RAB8B, PPP3CA, APH1B, GTF2F1, PIN1, RACK1, PMEPA1, CDADC1, RPS27A, KIT, TMEM100, DCDC2, RECQL5, CSF1R, CTTN, CHMP1A, ANO6, MT3, FBXW11, PSMB1, EIF2AK1, PRELP, BET1L, EFEMP2, NDUFA13, CLDN20, MITF, FOXL2, TNFRSF9, GHDC, CYCS, RGN, ATP7A, PYCARD, MOCOS, CRTC2, MPO, ASAP1, BIRC2, CHMP4A, EPHB6, DEFA5, ERCC2, BAG4, F2RL1, COX6B1, CCL11, TAB2, NCBP1, MXD4, OR51B6, PLCB2, IKBKG, UBC, ASZ1, TNFRSF10B, ECD, PKP1, RGS1, NEDD4, ADAM28, HRAS, P2RX2, NR3C1, RHEB, DYRK1A, NTRK3, ZNF568, DDB1, PSMB2, BTNL3, HSBP1, SRSF1, ISG20L2, PPP1R12C, FOXO4, LSM2, ITGB2, IGFBP4, TAB3, FYN, MRPL44, PLA2G1B, IPO7, RPS6KA1, MAPK9, F9, POLR2J, TSC2, PTPN23, SOS2, PIM1, WAS, CAMK2D, CD44, NEK2, SLC2A1, TAOK2, PHLPP2, RASGRP2, NHP2, FLNB, ADORA2A, FGF3, COL4A3, PTK2B, PSMB6, GSTT2, RPS6KA5, SGPP1, OR5D18, COLEC11, CAV2, PSMA5, SYDE1, AFP, MAP3K7, RPLP2, PTPN6, PSMA8, HUWE1, MED26, ANKRD1, FGFR4, RB1CC1, RIPK1, USP2, NUP133, IGF1R, SCNN1B, RAF1, NFYA, MED25, RPL35A, HSP90AB1, VCAN, TREM2, WASHC1, SRC

Column: DataSheet_1.xlsx-Supplementary_file_1-Unnamed_150
Caption: R-packages limma (28) and clusterProfiler (29) respectively. The gene set libraries for GSEA ( **Supplementary File 1**)  Gene set library for GSEA  Click here for additional data file
Genes (240): FSTL1, RIPK1, TNFRSF9, PSMB2, SSBP1, GSTP1, CACNG6, GPRIN1, RPL10L, PSMA2, DYNC1H1, ITGAL, MAP3K14, CYTH2, CAMK2G, FGFR3, NLRP8, LSM6, FGF2, HSPA5, CXCR3, USO1, IKBKB, TUBA4A, MLXIPL, IL12RB2, CXCR4, RACK1, JAGN1, NCBP2, SELPLG, CARD16, GOLPH3, MAPK9, PTRH2, RELA, MAPK8, THBS1, SCG2, TAF7L, GATB, PAK2, TAOK2, CCNB2, XDH, ZBTB21, DLC1, SPATA25, PSMB3, DEFB1, CRIP1, MRPS34, RPS6, BTNL8, PGAM4, VTN, COX14, ANGPT1, NLRP3, ATP6V1H, NFIA, DLG5, OAS2, GTF2F2, OS9, CDK8, ZIC1, NFKBIA, CLEC4M, CDKN1A, APH1A, CEMIP, FLT3LG, ALK, TANK, MEF2C, SQSTM1, UBE2B, DDX21, ABL1, MMP2, SNX15, CLEC6A, SLITRK1, RPS6KA3, ATP6V1F, RPL23A, GNB5, BIRC3, PTTG1, SOS2, MTOR, CCND2, FRK, BMP2K, FGF19, CPN1, ASZ1, IGF1R, UBA52, ALS2, MMP9, ROR2, CRB2, ZNF33B, RAD9A, VRK3, CCL15, KLF4, DEPTOR, SNN, IFNB1, TAF7, PTH, SLC1A1, OR2AE1, RNF185, HEY1, TRIM72, CALD1, NDUFAB1, IL26, POLR2D, ETS2, SNRPG, NUP37, CD55, STK11, ROCK2, BOK, CDC37L1, MTMR12, CDKN1B, TM7SF2, ETS1, TPP1, TSC1, TGFB1, PTPA, NEDD4, RPL18A, NSG1, GEMIN4, EGFR, COX6B2, S100A9, FAM170A, SRSF5, SOST, TRAPPC6B, PNMA1, S100A8, SF3B3, FLT4, BMP15, ZNF385A, FABP6, NOTCH2, FSCN1, ABCC4, KIF13A, C1QTNF3, CDC42EP4, GNB3, TNFRSF10A, CCL18, MED20, CSF1, BAK1, PHKB, ITGB1, NOL8, TNFRSF1A, KMT2A, NOL9, KDM6A, CAMK2B, ARAP1, FURIN, PSMA4, PA2G4, SLC25A5, P2RX1, ARPC5, SPSB4, OR51B5, STK17B, PTPN22, CDC73, KREMEN2, WNT5A, PCDH7, PMAIP1, WASL, BTBD8, ZNF207, ACO2, FBXW12, MYLK3, RECQL4, POLR2K, ANO3, MMP8, TRAF6, FUZ, MDM2, RRP1B, ELOB, CASP1, FUBP3, FGF9, SDHAF2, RPS3, DOCK2, GABRE, NEK2, PPP2CA, CRYZ, NTRK1, VDAC1, UBB, VTCN1, NEMF, ALOX5AP, ALAS1, WNT7B, SP1, CLEC5A, MERTK, TAF1, MYT1, MUL1, TGM2, MALT1, PHETA2, PLP1, FLOT2, TEKT1, SLC2A3, ASNS

Column: DataSheet_1.xlsx-Supplementary_file_1-Unnamed_151
Caption: R-packages limma (28) and clusterProfiler (29) respectively. The gene set libraries for GSEA ( **Supplementary File 1**)  Gene set library for GSEA  Click here for additional data file
Genes (233): SCYL2, CARTPT, CACNG4, DOCK1, CCL17, CD81, ZSWIM7, VDAC3, NFRKB, NCOR2, HRAS, VAPA, DDIT3, PSMB5, GLIPR2, PLCB3, ANO4, UBE2K, ROCK1, FGF4, OR51B4, MYH1, FSTL3, PIM2, NRBP1, CTSC, CDC42EP3, PAICS, MDM2, FABP7, PTGER1, CEP152, NOL9, PKD1, ATF6B, GLI2, PPP1R12A, CTSG, SETD6, MAD2L2, ZNF419, AK4, LRRC3C, IL12RB1, DNM1L, TNFRSF8, UVRAG, PLA2G2A, MRPS24, DYNLT2B, ZNF461, RPAIN, LTF, BIRC3, RAB3GAP1, IRAK4, PTEN, CYC1, CSF1R, SP3, TMEM138, WDR45B, EPX, USP1, CAV2, DRAP1, KCNJ3, CXCL16, TNIK, EIF5B, RPS6KA2, RELT, TNNI3, AHR, PIGW, RIOK1, COXFA4L2, ADAT3, WNT5B, SOS2, GCNT2, RAB9A, SRC, CDC37L1, ELOC, CCL3L1, SLC1A2, PPM1D, PPP3CB, LSM5, APOBR, ADRA1A, PSMB4, FGFR4, FBXW8, PTAFR, OR5D13, POU5F1, BRD7, MAP3K12, WASF2, KMT2D, RPLP1, GHDC, FGF10, FLRT3, MAPK9, ACOT13, TRAF6, SLC25A5, CFL1, PGR, ARNT2, PLAAT3, SGSM3, MERTK, NDUFS1, NLRP5, ANGPTL3, ZNF217, IFNB1, ADAM8, PPP2R1B, NUP50, MARK4, FGFR1, REV3L, ADAMTSL4, FMR1, POM121L2, KCNIP2, CACTIN, OPHN1, BCAR1, CFLAR, VTN, MTMR14, BMP15, STK24, SRSF6, RHOBTB3, RPS7, ACTA1, BMP7, RIMS2, SPATA25, RAC1, PDCD6IP, HCAR2, DDX23, BIRC2, PSMB7, RBL1, BTBD3, SKP1, SEC23IP, SOD1, ABL1, PAK1, NOL6, TICAM1, RAD23B, GPX4, CYTH1, ITGAV, PSMA3, SLITRK3, FGFR2, PMEPA1, POLR2A, SLC38A3, TCHH, PPP2R2B, CDK5R1, CRB1, SNRPG, CSF1, SRSF2, MAP4K1, ATP6V1H, TRAF7, RAB8A, IL18RAP, RPS27A, BLM, TAOK2, TOM1L1, GDNF, SESN2, RNF139, TAB2, UBA52, PLCB4, EP300, BRAT1, FRZB, KANK2, GCFC2, KREMEN1, ATP2A1, NCBP1, CHRNB1, ING4, ITGAX, BMF, ILF2, PPP2R5B, FBXO45, ATP5MC1, PSMA6, ARID1A, BPY2, MSC, NDP, RABGGTB, GABRD, LIG3, AFDN, TAOK3, CCND1, CDH13, DAB2IP, HMGCL, RUVBL1, PABPC4, IRF4, NOTCH1, FRK, SEMA4A, BTBD6, AGT, NEDD1, PPID

Column: DataSheet_1.xlsx-Supplementary_file_1-Unnamed_152
Caption: R-packages limma (28) and clusterProfiler (29) respectively. The gene set libraries for GSEA ( **Supplementary File 1**)  Gene set library for GSEA  Click here for additional data file
Genes (227): NPPB, ZNF335, COX11, KIDINS220, RNF187, EPHB4, GNB4, TCTN3, RASEF, FLYWCH2, SAP30, HNRNPUL1, SNRNP25, MCEE, CDKN1A, HCLS1, CTNNB1, ASNS, SEMA3D, TNC, LPCAT2, SRSF6, NSG2, NF1, DDX19A, MAP3K7, ATM, PLEKHM1, DR1, DOCK5, ZNF202, KDM4A, BPY2, REG1A, ATCAY, CTF1, PRODH, CDKN2C, TNF, MAPK3, MSH2, PA2G4, SIT1, BCL2L11, LSP1, THBS1, BID, GNB2, EBP, PIK3CB, BCAR1, PPARG, IL20, POLR1A, ANGPT1, MSX1, TNFRSF1A, SOS1, FARP2, TRAF6, RAB9B, NEDD4, TOM1L1, KRT6A, FGFR2, SYNE3, SLITRK2, MAPK8, SUFU, POLR2B, TLE5, CCL15, CDC42EP3, LSM4, BIRC3, RAD23A, ANO1, ARID1B, PIK3CD, S100A8, PPP3CC, COPS5, HGS, RAF1, GABRD, DMD, CHRNB3, TRIP12, FGF5, NLRP6, MED21, ENG, DEFA6, CCN2, RAC2, HSPA5, ARHGAP27, FGF10, HIPK2, DAB2IP, RLIM, F13A1, TRIM27, KCNJ2, MSN, MIEF2, ROR1, YBX3, CLCA4, CCN1, MRPS33, SAC3D1, ITGB3, OR14C36, DCN, CWC25, RFC2, ZNF418, POLH, WNT2, FAM161A, PRSS23, ERCC3, ZBTB18, TRAPPC6A, ROCK2, CYP2C18, TGM2, RHOT1, MYH2, FBXO15, HFE, ITGA2B, PTGER2, NINL, ECM1, IL6, SALL1, PTEN, PCSK1N, CARD11, CHN1, INS, RIOK3, EPO, PSMB1, PEAK1, NSD1, NFKB1, SEC24A, CCL19, TSC1, SLC25A4, ZNF224, YY1, VAPB, DDX20, ADAMTS7, RECQL5, WRN, TCF3, TAF10, CLDN24, SEMA4B, HTR1F, NEK2, IKBKB, IRF5, SPRY2, NOL6, SRR, PAK4, CD177, ZNF304, MRPS21, VDAC2, PARVA, TNFRSF9, NTRK2, PSMA5, NOTCH1, IFNB1, RNF167, DGKI, ZNF33A, TEKT2, SLC2A5, SMG1, FBXO17, STK25, EDIL3, EIF3E, PHETA1, USO1, RORB, HIC1, CCT8, NTF3, SHC1, UTP4, RBL2, TAB2, PSMA7, CSF1R, IFT54, RAB1A, AGRN, PSMA1, NUP58, PPM1A, CDH18, IBSP, FBL, KBTBD13, NOTUM, ADAM17, TNFRSF1B, JAK3, TIPARP, CYB5A, ADRA2C, ACVR2A, PLCB1, PRAME, OR5AL1, ARRB2, SCN9A

Column: DataSheet_1.xlsx-Supplementary_file_1-Unnamed_153
Caption: R-packages limma (28) and clusterProfiler (29) respectively. The gene set libraries for GSEA ( **Supplementary File 1**)  Gene set library for GSEA  Click here for additional data file
Genes (225): SON, PSMB8, A4GNT, MAPK3, AXIN2, ANKRD17, CCL16, BMP1, CDK4, CDK6, STK26, ALOX15, TIMELESS, MIS12, CDADC1, VDAC1, ROS1, NSDHL, OLR1, MYBBP1A, A1BG, PAK3, TAOK3, RPSA, FOXO1, TRIB2, CSF1R, CDC42EP2, FGFR3, HACL1, NGF, HNRNPAB, SRD5A1, RARS1, RASGRP1, PDGFRB, SUPT16H, CAV1, PLPPR4, FRK, MEF2B, RHOT2, POLR2C, FMOD, TFCP2, FBXO11, SEMA3E, RECQL4, NEK11, NUDT15, ADAMTS7, IL6R, SLC25A3, FBL, NUP42, MTM1, ZPR1, NUP54, SRSF7, FMR1, PPP2R2A, BMPER, MAPK1, SLIT2, MRRF, FGF21, SUN2, DAB2IP, PPARG, MAP3K13, RAF1, BMP4, EGFR, ATF6B, CD151, ATP5IF1, SYNJ2BP, TRIM27, SPTB, EIF3C, PA2G4, BDNF, BCL2L1, CASC3, SLC1A3, LSM3, GNMT, KLB, DOCK7, RIGI, MYLK2, IKBKG, POLR1B, HORMAD1, STAT3, TNFRSF1B, ADRA2B, MAP2K5, LPCAT1, EP300, FLOT1, IL21, ETS1, NOTCH1, PES1, CBX5, USP2, HFE, NDUFAB1, UBA52, UBE2V1, CCRL2, AXL, TRAK2, APTX, CCR5, SHC3, FGFR4, MSX2, USP47, ARPC3, MAP3K14, COQ9, MAPK8, SGSM2, DNM1L, RAB5A, CHRNB2, CAMK2D, PELI3, SOS1, CLCN2, OR2B6, SNRNP40, BMP6, PKD2, NTRK3, AK1, VDAC3, MLXIP, THBS1, TRIM32, CCT7, RIMS1, GRP, OAS3, SEC24C, NFE2L1, PSMA2, HMGN5, HRAS, AFP, EFHD1, SLC27A2, TRIM71, AIFM1, MRPL55, PLCB4, PYCARD, DVL2, CANT1, PSMB2, ITGB1, COX10, SPSB3, CANX, HAX1, CCNT2, FGFR2, CDH9, CDKN1A, PVR, SLITRK5, TAF15, ZNF418, SLC17A9, ACTA1, BIRC5, CAPRIN2, IGF1R, IFNB1, KCNIP3, RORC, HSPA8, TRDN, PLAA, UBXN10, MTOR, FBXW10, DEFA3, CAMK2A, FKBP1B, KCNJ3, DCP2, TLE2, CARD14, TNFRSF8, NPM1, CCL17, AP4M1, RAB1B, RRAS2, TNFRSF4, RPL35A, PLG, SART1, TBC1D22A, RIOK2, XCL2, VAPA, DOCK4, RAB9A, SRGN, SEMA5A, FOXP3, RLIM, LAMB3, USP26, FGF6, ITGA5, ARRB2, OR14A16, NPHP3, RUBCN, RB1CC1

Column: DataSheet_1.xlsx-Supplementary_file_1-Unnamed_154
Caption: R-packages limma (28) and clusterProfiler (29) respectively. The gene set libraries for GSEA ( **Supplementary File 1**)  Gene set library for GSEA  Click here for additional data file
Genes (216): MT3, UBE2N, GFPT2, INSL3, DDB2, ACADM, BLVRB, XCL1, ATP5IF1, ITGA6, ADRA2A, MMP1, TYRO3, SOD1, CCL14, PES1, CNOT1, ARIH2, CHTOP, CDC42EP1, PPP2R2B, RHOXF2B, GLI1, CDK14, CALCR, BCL2L1, PLAU, SEC24B, VPS50, FRYL, EIF5A, AHSP, TAOK1, NUP160, HBEGF, SNRPE, MYLK3, CBX1, ATP13A2, HTR2C, CSF2, MBD4, PICALM, B3GNT6, HINFP, IFT70A, GBA1, CAB39, P2RY1, FGF7, PRPF6, TMEM108, HPSE, GSK3B, HNRNPA2B1, S1PR2, TAB1, GCFC2, DDB1, HORMAD1, KRAS, GALK1, PTCRA, ITGB5, RSPO3, ITGA9, PLCB2, TGFB1, FGFR3, CYP2J2, FDPS, SPPL3, NFE2L2, NTRK1, RNF40, NLRP9, MCOLN1, COXFA4L2, ERCC2, CACUL1, TRIB3, ARFGEF1, NLRP3, NDUFB8, ANKRD17, ZC4H2, CTNNB1, FLT3LG, PRKAG1, CD177, EPHB1, BCL3, OLFM1, RPS5, ACKR3, SHC4, IKBKB, FBXO15, ZNF385A, WFS1, BMP2, DHCR24, PSPH, TNC, COA5, PIK3CD, PPP1R12A, PFKM, HRAS, EIF4A3, RAB3GAP2, ATP13A1, FBXW5, FGFR4, SHC3, NOC2L, ACTG1, RPS6KA3, OR5B3, SLIT2, HSPD1, PXN, RFC3, PFDN5, CCIN, FPGT-TNNI3K, MRTO4, TCEAL7, BRSK1, CWC27, TNFRSF9, EP300, DEFA4, NDRG4, RAB21, HAX1, GOLT1B, PPARG, BMP5, RPS8, MUC12, SMAD3, UVRAG, GPHRA, RBM5, GCA, PIK3CB, DGKQ, SLITRK4, KLHL17, SAP18, ITGA2, PSMA8, PSMA3, TRIAP1, RPL23A, APPL1, HTR1D, IFNB1, PDGFRA, PLVAP, COPS2, SEMA3B, GLMN, ENG, ATR, ROCK1, CENPA, POLR2D, ITGA5, IRF2, PHEX, CALHM1, GABRQ, PSMA6, TLE1, ARPC4, MRPL57, PTGER3, FNBP1, OS9, VAPB, TCF7L2, ADCYAP1, ZNF417, RRAS, CACNG5, IKBKG, IRS1, CDX2, MYOD1, CCNT1, MAD2L1, AGT, LRP1B, PSMB5, BCL9L, MAP3K8, EPPK1, MYH3, PTEN, CDK2, GLIS1, VDAC2, ARL2BP, COL4A3, WASHC1, COQ5, RORA, HSPA13, CBX8, DDX19B, NRAS, TBC1D10A, HCLS1, WNT3

Column: DataSheet_1.xlsx-Supplementary_file_1-Unnamed_155
Caption: R-packages limma (28) and clusterProfiler (29) respectively. The gene set libraries for GSEA ( **Supplementary File 1**)  Gene set library for GSEA  Click here for additional data file
Genes (222): ADORA3, PIM1, DAB2IP, APC2, FNBP1L, NCBP1, FYN, APOA4, DAB2, TIRAP, NDUFB7, ITGA5, CCDC22, CKS2, PLXNC1, F10, TRAF3IP2, TSPO2, BTBD9, ACHE, TAPT1, CACUL1, USP48, MBD4, COL4A2, TGFBR1, NFIA, PIWIL1, WRN, UBL5, PHLDA3, RICTOR, UBE2A, RASGRP1, TRIM40, MT3, GALNT1, EIF2AK2, SART3, DACH1, CDKN1B, NFIB, RPS9, OR2B3, IKBKE, SON, PIK3CA, HTR1B, EFTUD2, CYP17A1, PTPN22, PODXL, FGF1, ATAD2, RAC3, PIN1, MAP3K13, NCKAP1, CAMKK2, RPS6KB2, RAD23B, ZNF416, BRSK2, CAMK2A, SNX10, SRF, CFLAR, GEN1, PRPF8, AXL, HSPA14, SLC1A6, HNRNPH1, SLC26A2, CCL2, TTC17, MERTK, PLCB2, CACNG6, NFE2L3, TUBA1A, F2R, MDM4, FASLG, GNB5, TNN, XPO1, LGR6, COA4, CCL13, ROGDI, CAMK1G, TCF7L1, UBA52, GZF1, PIK3CD, SHC1, ARRB2, GALNT3, SLC20A1, PPP2R2A, SHPK, INSL3, PTPN11, RXRA, PAK6, EIF4A2, GMNN, WT1, POLR1C, RNF44, RAC1, STYK1, PLA2G15, PLXND1, MSH3, MAP3K19, SFPQ, POLR2E, ITGA1, PTAFR, CSF2, SHISA2, ARPC2, OR5D16, TAOK1, JAK3, PTGS2, CAMK2B, GSK3B, CSF1R, CRB1, MIEF1, IL6R, RPS2, USP1, CBFB, PLEKHG5, USO1, KCNIP2, CHTOP, DROSHA, ZBTB14, IRS2, HGS, NF2, GDF11, SLC27A2, FOXO3, SLC22A24, PRKN, MSI1, PARK7, RNF122, RAB5A, ILF3, EPX, ZNF219, TBC1D2, DDRGK1, VCAN, EIF5A, NLRP7, CCT5, PTGER4, BMP4, LIN52, RELA, PPP1R12B, ETF1, TNFRSF1A, HDAC7, VPS52, TRIB1, SPSB2, IRF8, RFC1, SAT1, ABCC2, GABRP, RASL11A, RAB9B, SMG5, BID, MAPK3, COQ3, EFR3B, ACTR3, MAPK1, FGF8, RAB5B, RPS5, PPP1R2, SAA1, EYA1, IL24, SRSF3, SOD2, FGF20, MCM4, BYSL, FOXM1, PAK4, ACADL, TBC1D22B, ASPG, SHC4, SMAD3, VDAC1, LTF, LPIN1, F12, SEC61A1, PSMB6, MMP2, ERCC2, TGM2, MAP3K10, BRF1, DVL3, FLT3LG, RSL1D1

Column: DataSheet_1.xlsx-Supplementary_file_1-Unnamed_156
Caption: R-packages limma (28) and clusterProfiler (29) respectively. The gene set libraries for GSEA ( **Supplementary File 1**)  Gene set library for GSEA  Click here for additional data file
Genes (220): GAN, PLCB2, NGF, ERRFI1, FAM162A, RB1CC1, PIK3C2G, HMGA1, CDR2L, LSM8, GLI2, PSMB7, TEKT3, SLC20A1, TNF, RNF34, FLNB, SEMA4F, BNIP3L, MAP2K4, CXCL9, MYH4, HUWE1, RBMS1, TM7SF3, BDNF, LIN54, ASH2L, BAG1, SCARB1, TAPBP, MFF, SRSF9, VTCN1, DEDD, WHR1, FGFR3, RAMP1, TBC1D10B, ALDH5A1, PLEKHG2, SEMA3C, B9D2, TSSK2, DEPTOR, FLCN, CDH3, MYH9, PAK5, RACK1, OR5B2, PINK1, CDKN1C, TRABD2A, RAB3A, PFKL, HSP90AA1, MRPL55, ATP13A2, CLU, TRIM58, CEBPG, CLDN23, WTIP, TNFRSF1B, TRAF6, TPCN1, PTGER4, CYBA, MAP3K14, CAMKK1, CCL3L1, ABCC3, TRPV1, MMP7, HAX1, CREBL2, BCL6, EIF5B, UBQLN2, RPS3, C1QTNF3, NRK, NLRP4, SHC2, CCL11, RGP1, NXN, RORA, HYAL2, CHMP2B, SRSF4, COA3, DENND3, FOXJ2, TNIP1, PA2G4, SHC4, SNRPB, PSMB3, NIBAN2, AGER, MAP3K7, HRAS, NTRK1, APEH, BOP1, RPS6, FAF1, POLR2F, OR5H6, MRPS16, OR51E2, DNMT1, CDK5R1, ERCC3, PSMA1, RNF41, NOVA1, RPS2, LMO4, FGFR2, SLC25A5, MEF2A, CDNF, STK24, ROMO1, MCM5, ADGRB1, HMGB1, RPS3A, PAK2, PTK2B, IFIH1, RPS6KB1, INHA, ATP2A3, BCL2L11, BAK1, PRSS56, RSPO4, PIWIL1, TNFRSF21, TPD52L1, USP7, TRAPPC11, ARAP3, ITGB3, PAK3, RNF25, BIRC5, GNB4, CENPC, CHRNB4, UBE2V1, IFNG, FGF2, PHB1, PKN2, PLEKHM1, TBC1D3B, PPARD, CBLL1, HERPUD1, PSMA7, MAP3K5, HTRA2, IGF1R, IRF9, FGF9, ZBTB16, ROCK1, ELF3, NFIC, NUP58, PEG3, CACUL1, FBXW4, KCNJ4, RTKN2, IRF1, SNCAIP, ZNF658, GOPC, EGFR, VDR, AMBN, HINFP, IKBKE, APAF1, JAK1, NLRP8, UQCRB, RPS4X, BMP3, USP18, RASA2, MRPL51, MLYCD, POLR2D, TNFRSF4, ZNF415, NXT1, DBNL, VCY, FNIP2, BMP7, SHC1, MMP9, SMAD2, ZFYVE27, UBE2T, PROKR1, ABCB7, OSGIN2, INS, CYB5B, RAB8A, EIF4A2, CWC22
